Paper: PMC9130833
Gene lists read by software from the paper's tables and supplementary files (Rummagene). Names were converted to human gene symbols, whatever the organism studied; row order is not kept.

Column: fvets-09-887520.nxml--Unnamed_0
Caption: analyze their expression levels in different tissues. The primers were designed using NCBI Primer-BLAST (**Table 1**)  Primers used in this studyADAMTS16ADIGCOMPGSCGIPREN1HCAR1KERALHCGRLEPLOC101907335LOC107131843APOL6MDFIC2S100A5TRARG1LOC100847835LOC104969981LOC104970976LOC112446369LOC112448034LOC112448366LOC112449245rs720343880−1rs720343880−2
Genes (14): GSC ADAMTS16 GIPR LEP ADIG COMP HCAR1 TRARG1 APOL6 LHCGR EN1 MDFIC2 S100A5 KERA

Column: Table_2.XLS-intramuscular_adipose-gene
Caption: adipose tissue (n = 159), and visceral adipose tissue (n = 117) (Figure 2C; **Supplementary Table 2**)  Tissue-specific genes.xls  Click here for additional data file
Genes (145): EPYC NTM TTPA SPDEF MAG COL28A1 SV2B ADGRG3 FOSL1 GRM4 PPP1R27 MYF6 NMRK2 MRLN POU2F3 PRKG2 SLC36A2 KLHL40 GJC3 IL11 OMD MYBPC1 DLX3 MYOZ2 CILP2 MYLK2 HCAR1 KCNA1 TRIM72 AMPD1 MYBPC2 KLK13 NDP CCL20 ACTN3 MYH2 TGM5 IL13RA2 MATN4 NOX4 COL11A1 LEP LCN1 SERPINB2 LHCGR SPP2 CLDN19 CAV3 POU3F1 GARIN5B S100A5 CSF2 XIRP1 LMOD2 DHH LMOD3 MTFR2 MMP3 COX6B2 MYOZ3 MYL1 TMEM252 HAS1 SYPL2 FGF16 PPP1R3A KLK7 CCDC172 CAPN3 TEX26 TTN NEB TRARG1 MSX2 IGFN1 GARIN4 CSF3 NKAIN2 LRRC39 SLN POU3F2 CPNE5 ART3 HCN1 LRRC15 MPZ XIRP2 TMPRSS5 CXCL2 KLHL30 DRP2 IL6 CRYAA PNMT PDZRN4 KCNJ9 MYH1 STAC3 ADAMTS16 CSRP3 COMP MDFIC2 MYOT EN1 UNC45B TMOD4 TRDN TNMD PAX9 IL1A LY6G6C SCN9A LRRC72 MYOM2 ENDOU OBSCN KERA TBX20 ASB5 ADIG CLEC4E C6 PMP2 MMP12 TRIM63 GSC GIPR GLRB RBPJL HTR2A DPP10 MYH4 CMTM5 SYNPO2L ASB9 PTHLH NCMAP PDE4C KRT80 TRIM54 COL2A1 JSRP1 FABP9 TXLNB CMYA5

Column: Table_2.XLS-lung-gene
Caption: adipose tissue (n = 159), and visceral adipose tissue (n = 117) (Figure 2C; **Supplementary Table 2**)  Tissue-specific genes.xls  Click here for additional data file
Genes (297): CYP2S1 CLXN BLK CFAP73 PLEKHS1 TNFRSF9 KCNRG DNAI1 TTC36 CLIC6 TRPM5 ARHGAP8 S1PR4 CFAP65 MUC1 COLEC11 SAXO4 CD163L1 RHOH EPS8L1 FZD10 SCGB1A1 KRT15 CD79B RSPO2 ROS1 KLHDC7A SFTPD IGFALS KRT17 ATP6V1G3 KLC3 ADPRHL1 OSM SFTA2 LRRC23 NME9 PDZK1IP1 SPIC MYO15B GATA5 LRRC10B NKX2-1 SBK2 LHFPL1 KRT80 SLC4A5 FCRLA CFAP157 CFAP43 CFAP74 AQP6 OCSTAMP MCIDAS ST6GAL2 DMRTA2 SLC44A4 ZMYND10 NOTUM TREM1 FER1L6 RHBDL2 SCGB3A2 KPNA7 TTC34 ELANE EOMES MATN4 SEC14L3 DNAI2 CES1 SPATA18 AGR2 MZB1 C4BPA TFAP2E PGC PACRG RIPPLY3 CIMAP3 SCNN1G APOBEC4 IGF2BP3 MMP9 ARMC3 CD96 PKP1 SPAG6 ESYT3 EVPL BPIFA1 AKR1C3 DPEP1 ATP6V1B1 KRT85 MARCO VMO1 FOXA2 GZMA GNAT3 KLRF1 UGT2A1 ADAMTS13 MORN3 F11 HAL CD22 NFE2 NOX5 TGM1 MAK SYNDIG1L DNAJB13 ITIH2 CCR7 CNR2 ARTN MESP2 BNIPL ST8SIA2 VWA3A DNAH9 CRISP3 RSPH4A ANKRD65 NCR1 OSTN VTCN1 DNAAF1 STK33 LGI3 ADAMTS8 UBXN10 TMEM233 RIBC2 CFAP77 FAM81B CALHM6 ZBBX FOXF2 ANKRD66 VILL CIMAP1B GZMM FOLR3 CDH16 BPIFB1 LKAAEAR1 SPIB FCGBP CLEC4F TSPAN1 TEKT4 WNT3A CCNO SLC39A4 SYT8 HNF1B FGFBP1 CLEC4E LRRC43 KCNJ15 UCP3 TMEM54 IL12RB1 KATNAL2 MISP MAEL CATIP PROM2 CLDN18 DYNLT4 TREML2 TNNI3 RGL3 APOA2 LRP2 KL KRT78 SFTPC FAM162B HSD11B2 TEKT1 SLC15A1 ROPN1 CFTR CFAP263 HSD17B13 KIF17 MUC15 SIGLEC15 CXCL17 SHH LRRC26 EDN3 RBPJL TMEM139 GABRP CD6 GZMB PHOX2A DYDC2 ADAMDEC1 HTRA4 SLC30A3 SFTPA1 GAS2L2 ELAPOR1 SPATS1 AQP9 PRSS35 MCEMP1 CYP2C18 PF4 HYDIN LYPD2 DHRS7C GRAMD2A CEBPE PDCD1LG2 MACC1 GPR18 STX19 RTKN2 SFTPB STMND1 MTNR1A NECTIN4 VPREB3 CD300LB CLCA1 MELTF HSD11B1 CFAP57 CFAP299 B3GNT4 LYPD3 PON1 TFF3 TACSTD2 CDKL1 IL20RB IRGC CCDC39 ALDH3A1 SLC34A2 PPBP AQP5 CPNE7 CD177 SCGB2A2 RSPH1 FXYD3 SPHKAP ANKMY1 TNFRSF13C ADGRE3 FAM3D PKHD1 AIRE SLPI WNT7A FMO2 CLDN23 SCEL NKX2-8 LHB MS4A1 GCGR PHGR1 GPRIN2 MYOZ3 DUSP9 TSNAXIP1 PLPPR5 MYBPC3 DRC5 FOXJ1 SLC25A45 HTR4 KCNK10 CFAP144 DAW1 CFAP52 CSF2 SLITRK1 PRSS22 LDLRAD1 SH2D1A CCDC74B TBX4 CAPSL PHEX DRC7 GPR35 LYPD5 CCDC60

Column: Table_2.XLS-heart-gene
Caption: adipose tissue (n = 159), and visceral adipose tissue (n = 117) (Figure 2C; **Supplementary Table 2**)  Tissue-specific genes.xls  Click here for additional data file
Genes (142): TRIM54 GATA4 ART3 EPYC KLHL33 RPL3L XIRP2 FGF16 CDNF UNC45B UTS2R FAM162B SAA2 MYLK2 KRT6A SFTPC TTN MYADML2 NPPA TMEM40 SYCE3 KCNJ5 ACACB KBTBD12 ASB12 NPB SBK2 LRRC14B TNNI3K CMYA5 MGAT4D IL13RA2 MYLK4 INHA TNNI3 TECRL ACTC1 LRRC10 MYOT SERPINB2 HHATL KCNE1 DHRS7C ANKRD35 TNNT2 RBM20 KCNE2 IP6K3 NPPB NTMT2 PLA2G1B HSPB3 KIF6 CSRP3 ASB16 POU2AF1 NR0B2 SERHL2 ANO2 XIRP1 ESRRB AJAP1 CAV3 LRRC39 RNF207 GPR22 KLHL40 ATP1B4 RAET1G TRIM63 CCDC42 LRRC2 TXLNB CHRM2 KLHL34 MYOZ2 OXT HAND1 TBX20 HJV ASB18 OBSCN ABRA ZAR1 EDA2R KRT10 FXYD4 TRDN GJA3 PNMT HAND2 MYPN MYBPC3 VTN ANO7 ASB15 CPN2 SCN5A MYO18B CDH16 PI3 SYNPO2L ATP4B PPP1R3A KBTBD13 SERPINE3 LEFTY2 MYOM2 IRX4 NPW NT5C1A LRRC52 TMEM182 SMCO1 SMTNL1 HGD TMEM217 LRRC72 CFAP52 SBK3 RAPSN KLHL30 LMOD2 MYL7 CLCNKA TEX35 ASB10 ADPRHL1 CASQ2 NMRK2 POPDC1 KCNJ4 TRIM55 NKX2-5 ALPK2 SMYD1 POPDC2 KLHL38 ANKRD63 FNDC5 WT1 PRSS1

Column: Table_2.XLS-skin-gene
Caption: adipose tissue (n = 159), and visceral adipose tissue (n = 117) (Figure 2C; **Supplementary Table 2**)  Tissue-specific genes.xls  Click here for additional data file
Genes (407): SLC35D3 KRT5 ZG16B CLDN23 IL20RB SACK1C GGT6 IL38 CCR7 MT4 CWH43 BPIFC SLC7A11 MACC1 PNPLA5 EPS8L1 TFAP2C GPRIN2 KRTAP11-1 KRT39 MC1R OVOL1 MC5R TYR HSD17B13 SFN KRT32 PGLYRP4 ELOVL3 STRA6 LGALS7 CDSN WIF1 PAQR5 IGSF9 CASP1 TMPRSS4 MAT1A TP63 TFAP2A RNF225 ATP4A SLCO5A1 MSX2 SERPINB2 CRCT1 CLCA2 PSAPL1 CLDN8 CYP2J2 KRT71 CFAP57 IL36R CARD14 EPS8L3 MYB RPTN GRAMD2A ATP12A KRT10 CD101 ACP3 COL17A1 ENPP3 KRTAP3-3 MYBPC3 TMPRSS11E SLC28A3 CACNA1S HOXD11 PMEL THEM5 IL22RA1 IL37 TRIM29 BNC1 GPX2 KRT77 PLA2G3 MYL7 TGM5 SERPINB7 GALNT8 TGM7 KRT35 GLYATL2 KLRG2 BMP8B KRT15 GJB5 NOX5 TMEM79 ADCY1 ATP6V1B1 GPRC5D INAVA KRTAP17-1 KCTD4 STATH KLK14 MLANA KRTAP27-1 MYH4 AHSG KRTAP9-1 WNT10A DSC1 KRT2 CYP27C1 CAPNS2 SOX21 HAL LPO TMEM40 RNF222 ESYT3 RHBDL2 CALHM4 KASH5 CYP17A1 HKDC1 TFAP2E WNT7A SLC4A1 CSTA DGAT2L6 DSG1 KLK6 GPR87 IVL KRTAP7-1 SDR9C7 KRT72 POU3F1 SERPINA12 DCT SACK1A TCHH FOXI3 FZD10 KRTDAP CRISP3 PRSS27 OTOP2 DUOXA1 LHFPL7 HEPHL1 ZNF750 GJB4 ACER1 KRT6C BMP8A ADH6 WNT16 DIO2 PSORS1C2 ZPBP2 KRT14 PROM2 IRX4 NEU2 KLK11 SLC36A2 S100A3 GSDMC OTX1 GRID2IP ASAH2 AKR1C3 FXYD3 KPRP KRT85 KRT34 AKR1D1 KLK8 ENDOU PNPLA1 KRT17 KRT33A PRR9 FGF21 SERPINB12 KRTAP10-2 ALOXE3 DSG4 ADAM11 ALOX12B WNT3A FGFBP1 KRT1 CAPN8 IL31RA SPINK9 RDH12 ANKRD35 LCE3C SPDEF KRTAP10-11 FAT2 ABHD12B KRTAP8-1 NEUROD2 AADACL4 CYP24A1 SCGB2A2 HOXD10 C1QTNF12 HSD17B2 LYPD2 TFCP2L1 FUT6 CHI3L2 CRNN SLC26A9 PADI3 KRT28 TRPV5 ADH1C ACP7 TDO2 AFP KRT25 CPVL LGALS7B TCHHL1 MMP7 KRTAP24-1 SLC34A2 FABP9 CD1A GRHL3 PKP1 CES4A KRT86 FGB FUT1 DNASE1L2 CASP14 KRT26 PITX1 LY6D DSC3 TNS4 DSG3 LCE1B MYH8 KREMEN2 PTK6 IL1R2 PLB1 SLC15A1 TRPV6 TFAP2B KRT74 LYPD3 KLC3 PRSS22 SP6 EVPL ADGRF4 SLC24A5 S100A7 GABRP NECTIN4 GJB3 TMPRSS13 KLK7 CD207 ZYG11A SBSN POF1B TGM1 FMO2 CYP11B1 SERPINA3 OSTN KRT6B DMKN FOXN1 TPRG1 BNIPL IL36RN TGM6 ELF5 SDR16C5 KRT79 AMBP CAPN12 SPINK6 WNT3 CALML5 HOXC13 ACTC1 LYPD5 BCO1 MUC15 LIPN APOA2 CEACAM19 KRTAP9-2 CYP8B1 KMO WNT7B LRRC15 KLK12 ACTBL2 SERPINB10 AQP2 SERPINB4 DLX2 LIPH VTCN1 RSPO1 EPGN DLX3 SLC5A8 KLK13 LY6G6C KRTAP3-1 STX19 SEC14L6 KLK9 ITPRID1 WFDC5 AQP5 PLA2G4E BARX2 KRT27 VSIG8 AQP9 XKRX ASPRV1 PADI1 KRTAP4-7 KRT73 CNFN CERS3 MUCL1 KRTAP12-2 ABCC11 LYG2 KRT75 PLA2G4F LRRC2 PGLYRP3 FETUB KRT84 OTOP3 SRMS SERPINB5 MYH2 KRT36 KRT31 CA6 ATP13A5 KRTAP10-8 ASCL2 KRT82 CES3 PDZK1IP1 SPINK7 KRT80 LMX1B LHFPL5 SERPINA1 SPRR4 POU2F3 DMRTA1 DEPDC1 KRT6A KRT40 PGLYRP1 LGR6 KRT78 PLA2G2F MPZ MMP27 KRT83 KLK5 TMEM54 TACSTD2 SPINK5 SCEL KRTAP1-1 NCCRP1 TMPRSS11F ABCA12 LRP2 UCN2 GSDMA CYP2S1 HPX IL1A ALOX15B KRTAP13-1 KRT23 RIPPLY3 LIPM GH1 PIK3C2G PLA2G2E LIPK KRT81 DUOX1 FGA TNN SACK1B

Column: Table_2.XLS-cerebellum-gene
Caption: adipose tissue (n = 159), and visceral adipose tissue (n = 117) (Figure 2C; **Supplementary Table 2**)  Tissue-specific genes.xls  Click here for additional data file
Genes (620): PLPPR1 KCNIP1 INHA ELFN2 RGR RIMKLA SCN8A ABCG4 CCDC181 DNASE1L2 ADGRB3 CIMAP1B CDHR1 ZNF536 RELL2 SMIM18 PABPC1L GDAP1L1 KCNH8 RXFP1 ORM1 CCDC116 FAT2 STX1B GPR158 CDH12 P2RX2 OLFM3 MAP7D2 ZIC4 SPHKAP CA7 CADM2 B3GAT2 KNDC1 SHISA9 MPPED1 RGL3 XKR7 RPH3A STATH HAPLN2 ADGRB2 KCNC2 PRSS21 CLEC2L CSMD1 SLC39A12 NEU4 HS6ST2 ZIC5 CDH8 NHLH2 SV2B SLC35F3 NKX6-3 ASCL1 CHRNA4 TMIE RBFOX1 GNG4 CYP46A1 NALCN SSTR3 HTR5A EOMES CAVIN4 POU3F2 CAMKV SHC2 GABRR1 RIMS2 MSH5 LHX1 GLRB LRTM2 GPC2 RTL9 GABRA1 EQTN MYO18A LRRC7 ELAVL4 NEUROD1 SLC6A13 KIF5C IQSEC3 IGSF21 ZIC1 C1QL2 CPLX2 CELF3 SLC4A10 GABRA2 CDH7 GABRA4 SYT13 BEGAIN CCDC177 GUCY1A2 SVOP GAD2 LCN1 MUCL1 CNTN6 CIMAP1D ANO4 CNR1 TMEM63C CHRNB2 EPHA8 CELSR3 RPL3L TMOD4 SULT6B1 KLHL1 LRFN2 PTPRH IFITM10 RIMBP2 WNT7B KCNQ2 GRM3 CACNA2D2 CAMK2A COL9A1 PLA2G5 GPR137C ELAVL3 VSTM2B BARHL1 CILP2 GLRA2 DLGAP3 SLC1A6 ERC2 GAD1 NELL1 DPYSL4 GAP43 DOC2A CPNE7 ACTL6B CLVS2 LUZP2 PTPRT DLGAP1 PHYHIP KCNAB3 CCKBR KY ST6GAL2 GPR45 COL9A2 COL20A1 TTLL11 SLITRK3 DPP10 KRT5 SLC7A11 SYNPR KCNK9 ANKRD34B TFAP2B SOX21 OPALIN CDH18 PAK5 SLC5A7 SLC2A11 NPM2 FRMPD4 POU3F3 PDZD7 CACNG3 GSG1L STMN3 KCNJ14 EGR4 MATCAP2 CFAP74 KIF5A FAM131B ST8SIA3 NXPH1 EPHA5 ASPHD1 NKX2-2 ZNF804A CELF5 SBSN ZC3H12B PCDH10 NGB PCSK1 SCRT2 KRT222 CACNG5 GRIA3 KLHL33 HTR1F CALCR FSTL5 OTUD7A MYRFL PCSK2 LRRC4B DCC CALB1 KCNJ9 GABRG1 SLC32A1 MEGF11 OPRL1 FRMPD3 RYR1 SLC24A4 SEZ6L2 SRARP ADD2 UNC13C PPP1R17 HES3 NPPC ONECUT1 MAB21L2 LBX1 GRM2 TLX3 LY6L RFX4 MYADML2 HRH3 OPCML DSCAM LRRTM3 SORCS3 SH2D5 CNTN5 TMEM132B SHC3 GRM5 FNDC5 SRRM4 SYNDIG1L KLK6 TRHDE AQP5 NSG2 OGDHL TAFA2 KCNQ3 LRRTM2 HPCA MYO16 MAG KCNA2 PTCHD1 WNT3 ATP1A3 GNG13 CNTNAP4 TOGARAM2 PEX5L MUSK LHX5 CALB2 ASTN1 DRD5 MYO18B CTNNA2 ANKUB1 VXN COL17A1 SLC12A5 FAM135B ST18 OLIG1 SLC6A7 AQP2 HPCAL4 LHFPL5 PSD2 CACNA2D3 CRMP1 SLC9A3 CCNI2 CDH22 SLC7A14 NTM LGI3 CABP1 SCRT1 PTPN5 PADI1 NYAP2 UNCX SEZ6L FAM163B ZSCAN23 CSRNP3 SFTPC RASGRF1 GADL1 CMTM5 SLC6A5 ANKS1B ATP2B3 RDH12 GPR22 KCTD4 TFAP2A SCN1A MYT1 FAT3 SLC6A12 CXXC4 AGTR2 KCNJ6 UNC5D PLK5 GRIA1 MAP6 TPPP2 NUDT10 TRIM9 CPNE5 WASF1 DMP1 PDIA2 GABRD DIRAS2 DGKI RTN4RL2 APBA2 GALNT13 BRINP1 CACNB4 OPRK1 LY6H LGR6 TRIM46 VGF ARPP21 GRM7 HES5 CPNE4 CHRNA2 KCNA1 SPINT3 RALYL ZMAT4 HECW1 LSAMP SSTR2 PLPPR5 SLC8A2 BSN ATOH7 DPP6 STMN4 ADCY8 NLGN1 GUCY2D EPHA10 NRSN2 PLPPR4 NLGN4X NKX6-2 LYPD5 NEB GRIK4 MMD2 GRIK1 NETO2 KIAA1549L CA6 SHANK1 OTOS CACNG7 GRM1 MAPK10 SHISA6 MCF2L2 AJAP1 GPC5 UNC13A KASH5 SPIN2B PCDH8 CNPY1 CLVS1 MSX2 MDGA2 LCNL1 NAGS ELOVL3 TMEM121B ERMN IGFBPL1 LAMP5 SLC17A6 KCNF1 RGS8 SHISA8 FAM221B DRP2 VWC2 CACNA1E ATP6V1G2 DISP2 SYT14 POU3F4 GRM4 ASIC4 FGF17 NALF1 ARK2C DSCAML1 OLIG2 CYP26A1 OC90 LRP1B NPTX2 NEUROD2 JAKMIP1 KCNK10 KCNJ16 TNR DRD2 LRRTM1 MACROD2 SLC45A1 LINGO3 KRT10 SLC1A2 EPHX4 BRINP3 PROKR2 PTPRN RNF182 BTBD17 ADCY1 PIANP CTNND2 CACNG2 GABRA3 PMP2 C2CD4C NCAM2 TMEM278 SOX1 BCAN GABRA6 RAB6B EN2 TTBK1 TMEM191C CD70 INA WNK3 PCNX2 LRRTM4 ARHGEF33 GRIA2 SLC17A7 CNIH2 UNC80 KRT14 SYT16 JPH3 ATCAY SLC5A11 KRT1 C1QTNF4 GRID2IP NRXN3 CASQ2 PTH2R GABRR2 KCNS2 AMER2 RESP18 KCNIP4 CUX2 RIMS1 TMEM130 CSPG5 NDP KCNC1 SLC30A10 FBXO41 SLC22A6 NKX2-8 NWD1 MYT1L BARHL2 PAX3 MLC1 GRID2 VWA5B2 CDH10 HAS1 TAFA1 SLC24A2 GRIN2A ADGRA1 HTRA4 SLIT1 FAM163A VSTM2A AHSG CNNM1 KCTD8 KLHDC8A GABRG2 CBLN1 CPNE6 SCN2A GPR3 ENTREP2 CDK5R2 ZP2 TRIM67 FSTL4 GPR12 ZBTB8B HCN3 SULT4A1 GRIN2C AMER3 AFP TMEM151B NEFM BRICD5 KCNH1 GABRA5 SKOR1 PCP2 ATP8A2 APOC2 INSYN2B NAALADL1 IFITM5 FBXL16 STK33 RASGEF1C SLC35F4 RIPPLY2 FAM187A PPFIA2 BRINP2 GPR85 TMEM178B MOBP NOL4 ATL1 PRRT3 CACNA1I ZIC2 NPFF GJD2 DOK6 SLC25A41 DISP3 NEU2 GABRB2 NEFL DRC5 PNMA2 SCG2 NEUROD6 ALOX12B NRG3 LPAR5 MARK4 KBTBD12 HAPLN4 LYPD1 FUT9 KSR2 KCNG1 HCN1 SIAH3 ARHGDIG MELTF NKAIN2 KCND2 ADAM11 SPMAP2 OTX2 NRSN1 HDX ADARB2 DBX2 CADPS GPR61 PRMT8 GSX1 XKR4 RGS17 SLC44A5 OMG KLK5 SYT1 FBN3 CRTAM SLITRK1 ELAVL2 RNF175 FZD10 PAX6 USP44 LRFN5 GRIA4 BEX2 NCAN PLA2G4E ZDHHC22 CNTNAP5

Column: Table_2.XLS-brain-gene
Caption: adipose tissue (n = 159), and visceral adipose tissue (n = 117) (Figure 2C; **Supplementary Table 2**)  Tissue-specific genes.xls  Click here for additional data file
Genes (650): CELF5 CYP26A1 EGR4 KCTD8 NDP NRG3 KL SHANK1 SLC44A5 ANO5 ASIC4 ARHGDIG OTUD7A TAFA2 CCNI2 SLC30A10 NPAS4 NLGN1 GUCY2C TNR ZIC2 C1QL2 CCK MUCL1 ATP1A3 DRD1 GPR12 KCTD16 GRM4 COL19A1 PLPPR1 PLA2G4E CACNB4 NRSN1 RNF182 GJD2 HTR5A TNMD KHDRBS2 RIMKLA DBX2 PSD2 SHISA6 DISP2 STX1B SV2B SLC8A2 TMEM121B TTLL11 TBR1 KCNJ4 ST18 POU3F1 DPP10 GABRG1 RESP18 MLC1 FBN3 NPFFR2 SLC4A10 LAMP5 EPHA8 SHC3 EPHA6 KNDC1 ADGRB3 LUZP2 SP9 SCN8A KCNQ2 ICAM5 ZNF804A TMEM278 RTP5 SPHKAP RIPPLY2 GRIA3 DUSP9 SLC35F3 ABCG4 NCAN PRKG2 NKAIN2 SLC47A1 EPHA10 WNT16 KCTD4 PEX5L KIF5A TRPV6 PIP5KL1 NWD1 ZFP69B CNIH2 ADD2 CSRNP3 ADCYAP1 RFX4 CYP46A1 ASPDH CACNA1E ASPHD1 CACNG3 CACNG7 KY OLFM3 PIANP WASF1 ABHD12B NTM LRFN5 LRRC23 CDKL1 ERC2 LCNL1 LRRC4B KCNG1 NOL4 CLVS2 TMEM215 GAL3ST2 CDH10 ANO4 PAX6 CACNA2D3 CACNG2 PRMT8 AJAP1 RPH3A DLGAP3 ADGRV1 IGSF1 CDH22 NEUROD2 BTBD17 CCKBR HTR1E CADPS DSCAM ADAM11 PPFIA2 NT5C1A OPRL1 SH2D5 NRSN2 HPCA SLC6A7 ELAVL2 GRM2 DGKI LRRTM3 ALX1 NXPH2 MDGA2 VXN POU3F2 FAT3 KLK5 TEKT5 VSTM2A LRRTM2 ZMAT4 GABRA5 DSCAML1 GPR22 KIAA1549L RIMS1 TMEM132D MINAR1 CDK5R2 KCNH7 CTNND2 EPHA5 ADCY8 SMIM18 GPR85 SLC39A12 SLC24A4 TTBK1 ADCY1 DIO2 BEX2 CALB2 ST6GALNAC5 PMP2 TMEM196 CNIH3 CA7 GRM7 GABRA4 SVOP CELF3 PAX5 SHH ORM1 MACROD2 RANBP3L KRT1 PRRT3 GPR137C ZIC4 OTOF SLC32A1 RGR DYNLT5 ANKRD34B FBXO41 RGS8 CAMK2A WNT7B ANKRD63 PLPPR4 RASL10A NALCN CRHBP SLC5A5 PCSK1 GPC5 SLC5A11 SSTR1 GALNT13 HAPLN4 DPYSL4 NWD2 MPPED1 CDH18 NGB UNC5D DRGX DLX1 DRAXIN HS3ST4 PNOC SSTR3 ANKRD34C SLC7A11 SLC22A6 LOXHD1 ATP8A2 ATP6V1G2 RASGEF1C VSTM2B ZDHHC22 MAP7D2 SNTG1 ELAVL4 SEZ6L2 ACTL6B GRM1 ZNF536 GPR158 CAMKV FSIP1 GABRD SYT6 PDIA2 MAG MC4R MEGF11 RNF175 PCDH10 CILP2 GPR3 TMEM151B EYA4 LRRTM1 KCNH4 SLC7A14 HCN1 BRINP2 SCN2A DISP3 GUCY1A2 UNC13A FNDC5 PNMA2 MAP6 GABRA1 NKX6-2 CLVS1 RXFP3 RGS17 COL9A1 GPR61 TAFA1 GRIA2 CDH9 SYT16 KCND2 RSPO2 PACRG SYT14 XKR4 DLGAP2 CAPS2 DYDC2 DMP1 RTN4RL2 DRC5 ELAVL3 CSPG5 LCN9 NUDT10 GABRA3 SLITRK2 GALNTL6 PTCHD1 SLC22A8 VGF CNNM1 RELL2 FAM187A FOXF2 RSPH1 VWC2L SLC1A6 GRID2 KCNC1 SHC2 DIRAS2 KCNA4 CCDC116 FIBCD1 SATB2 FUT9 CRMP1 NEFL RIMS2 GDAP1L1 NEUROD6 ARL9 LYZL6 KCNH5 MCF2L2 CORT JPH3 CHRNB2 DPP6 ATP2B3 NEUROD1 OTOS FOXG1 ZIC1 GPR26 CFAP251 FAM135B MARK4 GRM3 CCDC169 KCNAB3 FAM163B SULT4A1 GRIK4 CUX2 SRARP ENDOU KIF17 DOC2A FRMPD4 NPTX2 CDH8 CNR1 KCNQ3 OTX1 IGSF21 HS6ST2 GAD2 RAB6B OPALIN KCNH1 BCAN WNT3 RNF207 STMN4 SLCO1A2 C2CD4C CAVIN4 LY6L CNTNAP4 CNTNAP5 CACNA2D2 ZNF483 CACNA1I NETO2 REG4 COL9A2 CCDC181 TRIM9 ZIC5 VWC2 CRH GRIA4 ST6GAL2 OPRK1 SSTR2 DDN APBA2 CA5A AMER3 KLK6 SLC45A1 ESYT3 UNC80 PCDH8 MYO16 SLIT1 GAP43 LSAMP GNG4 HS6ST3 LGI3 ATL1 SLC6A13 ADGRB2 CPNE7 HTR4 PLK5 ELOVL3 SV2C SLC17A7 OLIG2 LRTM2 VWA5B2 NEUROG2 ELFN2 HAPLN2 KLHDC8A CPNE4 HTR2A KRT85 CHRM3 SLCO1C1 ARPP21 BMAL2 BRINP1 CBLN4 PLPPR5 IQSEC3 CELSR3 DGKB CLXN RBFOX1 CNTN5 SLC17A6 DMGDH CDH12 SST KCNF1 ZMYND10 CNTN6 ARK2C CPNE5 DRP2 SLITRK1 LRP1B ST8SIA3 NALF1 NRXN3 ANKS1B RIMBP2 POU3F4 GRIA1 DOK6 CSMD1 CPLX2 LY6H NXPH1 KCNC2 ADAMTS8 ALK JAKMIP1 INSYN2B CHRM4 NLGN4X MCF2 HTR2C CDH7 HECW1 SLC2A11 FSTL4 LINGO3 ATCAY MYT1 CMTM5 RXFP1 ELFN1 IL1RAPL1 LRRTM4 CXXC4 SOX21 LHFPL5 OGDHL LYPD1 CHRM2 SYNPR CRB2 GLRB HES5 HTR1A PCNX2 KCNJ16 COL25A1 MMD2 SLC24A2 PCSK2 KIF5C GRIN2A HHATL SRRM4 NKX2-2 CACNG5 KRT222 ZC3H12B GABRG2 SLC12A5 LRRC7 COLEC10 HRH3 SLC22A1 RALYL GRIN2B NEFM TRHDE WNT7A GRIK1 ITPRID1 DCC FBXL16 MYT1L GLRA2 TMEM178B CLEC2L KCNJ6 CA6 ADGRA1 GABRB2 NSG2 SCG2 PHYHIP SYT13 CADM2 OPCML KCNIP1 SYT1 KCNS2 WNK3 SCN1A OLIG1 GSTO2 GSG1L TMEM63C GPR52 CIMAP1D KCNK10 MOBP FAM131B GABRA2 MATCAP2 PTPRT KCNK9 SEZ6L CTNNA2 LINGO2 KCNA2 DRD2 CCDC148 CSMD3 ITIH2 SLC1A2 AGBL4 INA CHRNA4 KCNA1 RASGRF1 PAK5 CPLX3 RPRML GRM5 GPR45 TRIM46 CBLN1 MAS1 POU3F3 KCNIP4 SPIN2B AMER2 HPCAL4 SMIM32 CALCR UNC13C SLC30A3 FEZF2 NPY5R NCAM2 HTRA4 CHRM1 BEGAIN COL11A1 KSR2 NELL1 PDZRN4 ADARB2 CARTPT SLC6A12 SHISAL2B MUSK NETO1 FSTL5 BRINP3 PTPRN SCRT1 ENTREP2 KCNV1 CCDC177 NPY2R CCKAR FRMPD3 LRFN2 CABP1 IQUB B3GAT2 SALL3 GAD1 NYAP2 PTPN5 EPHX4 TMEM130 LRRC63 STMN3 IFITM10 DLGAP1 NPY DLX6 CPNE6 ARX SHISA9 SORCS3 SLITRK3 VIP ERMN OMG MAPK10 KCNJ9 BSN TMEM132B RORB EMX1 ASTN1 TCERG1L C1QTNF4

Column: Table_2.XLS-pituitary_gland-gene
Caption: adipose tissue (n = 159), and visceral adipose tissue (n = 117) (Figure 2C; **Supplementary Table 2**)  Tissue-specific genes.xls  Click here for additional data file
Genes (608): CXCL2 NCMAP DSCAML1 PTPN20 STK32B CRB2 GRIA4 F2 PON1 RPH3A KCNH6 PCSK2 DRD2 TNR MORN3 SLCO1C1 TRHR ST6GALNAC5 SLC9B1 CSMD1 FUT9 HTR1F KCNG3 TSHB ASPHD1 TRHDE PTPRH KCNIP4 TAFA2 DCC SHC2 ASIC4 LHX4 CFAP74 BARHL2 GPR45 AVPR1B NEUROD1 GJB7 DIO2 VAX1 TRIM29 NEFM ARMH1 PDZRN4 APBA2 DGKB SLC35F3 EPHA5 INA NR5A1 GPR85 QRFPR TMEM151B CTNNA2 ZMAT4 WASF1 LRRTM3 NMU ADGRV1 TAFA1 INSM1 NRSN2 KCNC2 SLC38A11 MARK4 DNAAF1 RGS8 BEX2 FAT3 MTNR1A SLC26A1 SPATA46 FBXO41 CACNG2 PAX6 TMEM191C MAP6 ZNF536 IGSF9 NLGN4X TMEM79 HSD17B6 RLN3 NEFL GHSR ERC2 CAMKV CABP1 LY6H PLA2G1B SAXO4 DIRAS2 DNAH17 NKX2-2 CHRNA6 COL11A1 DLGAP1 FRMPD4 LRTM2 GABRA1 ASTN1 SLC24A2 CPLX2 NECTIN4 TNS4 BNIPL SCN8A UTS2 SLC34A3 OR11H6 SAA2 SLC8A2 PAX3 MCF2L2 CACNA2D3 KASH5 VGF SCGB1A1 LSAMP SLC38A4 TMEM132B OMG GALNT13 TRPC7 CAPSL RSPH1 FCGBP DMP1 CCNI2 AGR2 SHC3 ATCAY CFAP206 COL25A1 TMEM178B TLL2 PRTG PAH GPR139 LRRC9 STX1B HEPACAM2 PRMT8 SLC7A14 VSIG8 WNK3 ANKRD35 SRRM4 CELSR3 SHANK1 FAT2 SCN1A CCDC39 SEZ6L ZNF750 STAC3 LRRC4B FAM3B KCNA2 THSD7B TFF3 CSPG5 LMNTD2 XKR7 MYT1L PEX5L CNR1 ADGRB3 CARTPT PDCL2 SVOP GABRD KIF5A KLC3 PSD2 ATP1A3 RIMBP2 KCNH4 ADD2 TRIM46 DYDC1 NGB NMUR2 ASCL1 FAM162B CNTNAP5 AGXT2 MACROD2 FGA CFAP144 CNTN6 SCEL ARHGAP8 PNMA2 DNAH7 ALK PACRG FAM221B SYT13 CCDC181 SPEF2 RYR1 SYNE4 MCOLN3 KCND2 CFAP52 CCKBR SYNPR PCSK1 ZDHHC22 PTPRN KLHL1 MAT1A PITX2 SLC2A5 IRS4 TPH1 TEKT1 RNF175 NPY5R PTCHD1 APOBEC4 ZBTB8B KCNIP1 DPYSL4 ELAVL3 SFN BEND4 TMEM190 LRRC63 LYPD1 SEZ6L2 ZSCAN23 NALF1 MATCAP2 CIST1 CDH17 BCAN NSG2 CATIP SSTR2 COL9A3 PLPPR4 MYO16 GRM7 GRID2 COL9A1 TTBK1 DMRTA2 GPR137C GABRG2 PPFIA2 ZMYND10 WIF1 CXXC4 HDX CYP46A1 ATP6V1G2 KRT5 REN TBX19 RSPH4A SLC39A12 SEC14L3 NYAP2 PITX1 CACNA1S DCXR TMEM130 PMFBP1 SSTR5 PIANP SAXO5 POF1B PNOC RD3 UPK1B XKR4 JAKMIP1 SCGB2A2 GNG4 KIF17 HSD11B1 UPK3BL1 ARHGDIG VWA5B1 KCNH1 CAPS2 ISL2 CPNE4 MAP7D2 GNRHR RGS17 NOL4 DNAI3 GPR101 CHRNB2 RPRML BRINP1 B3GNT4 P2RX2 NEUROD4 ST8SIA3 CRNN FSTL5 SYNDIG1L CNIH2 NKX2-1 MMD2 DQX1 PPP1R17 DISP2 GPR52 KCNA4 TBX20 COL19A1 OTOS TEX29 DOK6 KCNJ6 CFAP251 MAFA TRIM6 UNC13A KCNH8 RTL9 TMEM213 ARK2C LINGO2 ATP2B3 SYT10 GRIA2 GPR158 DCDC1 TACR3 SCN9A CALCR SMIM24 RCVRN CDH18 TMPRSS6 RIMS1 TKTL2 NPSR1 NPPC AVP PROM2 MAPK10 CDH9 GPR61 AMER2 FBXL16 ST18 STMN4 AGBL3 ATP8A2 DSCAM CFAP221 USP44 GPRIN2 CIBAR2 RAB6B LUZP2 PLPPR1 CGA KIF6 PADI1 PTPRT ACTL6B DOC2A GABRP ELAPOR1 SMIM18 UNC80 CBLN1 SPAG16 KRT13 PCDH15 CPLX3 DYDC2 DCT EPHA8 MLC1 CFAP61 NPTX2 RIPPLY2 SLC12A5 AGBL4 SLC44A5 DMRTA1 GDPD4 CACNA2D2 MGAT4C LHB PCNX2 ZFP69B IL6 DNAH1 SHISAL2B ELAVL4 KCTD8 NPAS4 RAX FSIP1 NRSN1 JPH3 TMEM63C ERMN MDGA2 CFAP65 ATL1 VSTM2A OTX2 ABCG4 BSN ZNF483 SERPINA1 SH2D5 CALB2 STRA6 GABRR2 KRT4 POU1F1 MEIG1 GPR6 FOXJ1 CTNND2 ARL9 CLEC3A LYZL6 CXCL17 FAM163A CADPS SSTR3 FNDC7 MAK TRPC5 GLIS1 CACNG7 UNC5D TMEM221 IQUB SPAG6 SCNN1G ROPN1 C1QTNF4 CELF5 DNAI1 GUCY2C SLC3A1 TSGA10IP RHO PCDH10 OGDHL SIX3 CLDN8 TTC24 DGKI FAM227A FMR1NB SLC47A1 EPHA10 CFTR MUC16 CDH8 TMPRSS9 AARD GABRG1 TGM1 EYA4 ATP6V0A4 PROP1 PHYHIP VWA3A SERPINB5 CLIC6 MYO15A CDH22 GRPR SLC45A1 SCN2A SLIT1 TSNAXIP1 ADGRA1 UBE2U CFAP47 CSRNP3 NKX2-8 KCNJ5 PDIA2 ADGRB2 CHRM3 CIMAP1B EPS8L1 GDAP1L1 STK33 STMN3 SERPINI2 TEX26 CFAP43 MUC20 EPYC CHRNA2 CDK5R2 SPATS1 KRT17 BPIFB1 GSG1L SLC6A13 CCDC74B SPIN2B LRRIQ1 ZC3H12B PCDHB1 STX19 ELFN1 GRIA1 CCDC60 TSHR RIMS2 TAF7L CCN6 LEPR CNNM1 GAP43 LRRC23 MYMK KATNAL2 EDN3 DNAJB13 GRID2IP CLDN9 LRRC10B SCRT1 KCNQ2 GPC5 FAM3D CRMP1 KLHDC8A DISP3 CCDC175 CPS1 CCNA1 SIX6 COL9A2 JHY TMIE MELTF GRIK4 RNF224 CCR8 KIF5C DSC3 KCNQ3 DBX2 GABRA2 SYT1 SLC12A8 LY6D GPR26 SULT4A1 SYT14 CADM2 RFX4 RESP18 MEGF11 RORB KCNC1 IQSEC3 SERPINC1 GHRHR ARHGAP36 ISL1 IGSF1 HYDIN FEZF2 SLC17A7 CLEC2L NUDT10 PRRT3 TRIM9 PRSS36 LHX3 DPP6 GH1 KSR2 NALCN SNTG1 RASGRF1 CELF3 KCNAB3 SCG2 ACP3 VWA5B2 LRRTM4 NELL1 HTR2C GRIA3 TACSTD2 CASR SCGN FOXL2 FSHB MYT1 PTPN5 CCDC154 MISP

Column: Table_2.XLS-kidney-gene
Caption: adipose tissue (n = 159), and visceral adipose tissue (n = 117) (Figure 2C; **Supplementary Table 2**)  Tissue-specific genes.xls  Click here for additional data file
Genes (347): INSRR AADAC KL SERHL2 FOXJ1 SLC2A2 SLC2A11 SLC22A7 CLRN3 SLC22A1 SCNN1G PKHD1 C1QTNF12 UPP2 SLC23A3 ATF7IP2 CLDN16 TMIGD1 PDZK1IP1 KLK1 ATP6V1B1 ASB9 SLC28A1 C9 HAVCR1 F10 SALL3 CLDN19 MAP3K15 TMEM52B TRPM8 COL2A1 MESP2 HNF1A AKR1B10 CLDN8 APOC2 NPB ACMSD SLC12A1 GLTPD2 DUSP9 FXYD2 SERPINF2 ACSM2B DCDC2 SMLR1 CRB2 INAVA LBX2 FRMD1 CLCNKA TKTL1 APOA4 C5 SLC9A3 TLDC2 PAH GGT6 ACP3 GPX2 UGT1A1 PGLYRP2 MUC1 CACNA1E ATP6V0D2 FTCD NAALADL1 OVOL1 SERPINE3 IGFBP1 FANCD2OS GLYATL3 F11 GRIN2C CNBD2 MUC20 NR1I2 SYNE4 AGXT SLC22A8 FOLR1 TFR2 GCGR KCNJ16 IHH STK32B TNNI3 HOXD11 NPHS2 URAD SLC2A5 CDHR5 ARMH1 SLC4A9 MPO ASGR2 SPATA16 CREB3L3 SLC4A1 ASB16 SLC3A1 UNC5CL VSTM2B SHISAL2A MUC15 NHERF4 ACACB MTTP CYP4A11 CALB1 ALDH8A1 UMOD HOXD1 IGSF1 SCGB3A2 SLC6A18 OPN3 KCNJ15 KCNJ1 GDF15 PAQR5 SLC26A4 SLC22A6 AFP MBL2 RDH12 ATP6V1G3 TMEM213 ASPDH SLC22A2 BCO1 AMBP F7 SLC13A2 CYP4A22 RBP5 A1CF HPCAL4 SLCO1B3 DIO1 PRODH2 DPYS CWH43 HRH3 TFAP2A CLEC18C HOXA11 REN APOC3 CYP24A1 FOXI1 AMN VIL1 SLC16A4 PAX2 NPHS1 SERPINC1 SMIM24 IGFBPL1 TREH SLC34A1 SCT HAAO LHX1 HOXD10 KCNG1 GDF3 IL1R2 RIPPLY1 STRA6 TTC36 SLC5A12 HECW1 HGD DPPA3 NOX4 HKDC1 RDH16 ASGR1 SYPL2 MOGAT1 HNF1B CRP PTPRQ VSIG1 KLHL14 ERLN APOH B3GAT2 HAO2 KIF12 PRR35 SLC7A9 LRRC63 TMEM174 FXYD4 TMEM171 SIM2 ERICH4 TFCP2L1 TMC1 LYZL6 CYP8B1 SLCO1A2 ACE2 KCNE1 SLC17A3 HMX2 MYO7B SLC17A1 NTN5 CES3 CASR IDO2 NPY SLC26A1 RPRML TMEM190 GOLT1A RHCG SLC44A4 SLC6A19 SATB2 G6PC1 AKR1D1 SLC52A3 RAD21L1 SLC12A3 RBP2 PROZ HAO1 DEFB119 DPEP1 SLC28A2 VILL MAB21L3 ANKS1B ABCC2 BHLHE23 HOXB8 MYL7 ABCA4 LRP2 ENPP3 RNF224 LRRC19 NR1H4 BHMT2 KMO CACNG1 HMX3 TSPAN1 TRPM5 MKRN2OS SULT1C2 GATA5 ITIH1 SLC5A10 SPMIP8 AQP6 OXGR1 GLIS1 CPN1 SLC13A1 TM4SF4 RASL10A TMEM72 SLC10A2 RAPSN CFAP221 MASP2 OLFM4 BSND FABP1 HSD11B2 CIST1 TMEM139 PFN3 RGL3 ABCC6 SLC9A4 CDKL1 MIOX LIM2 ACKR5 SLC25A45 HEPACAM2 CCL28 CNDP1 FAM151A GABRR2 TAT ASPG TINAG PIK3C2G GJB7 HOXB9 DDN NETO2 LMX1B POU3F3 TFAP2B HABP2 DNAJC22 SLC51A HNF4G CLDN2 KLHDC7A ELF5 ESRRB PLA2G12B ANO2 AQP2 CCDC198 DMGDH ACOT12 CRISP2 CYP1A2 SIM1 SLC47A2 GC CPN2 TMEM207 CUBN OPCML SFTA2 TM6SF2 SLC34A3 TMEM252 CDHR2 GBA3 F9 TRPV5 AGXT2 SLC4A5 ATP6V0A4 EMX1 SLC22A10 SERPIND1 WT1 CCDC148 NPM2 CDH16 WDR72 UPB1 MADCAM1

Column: Table_2.XLS-small_intestine-gene
Caption: adipose tissue (n = 159), and visceral adipose tissue (n = 117) (Figure 2C; **Supplementary Table 2**)  Tissue-specific genes.xls  Click here for additional data file
Genes (473): NR0B2 UNC5CL CD101 CD300LB FAM3B ANXA13 MMP1 FUT2 ABCC6 C9 CCL20 FABP1 HKDC1 CDHR5 VIP OXT CDX2 CAPNS2 SPACA4 HSD11B2 CHRM3 NLRP6 CEBPE CASP1 TAT CD6 NAGS CHRM2 IGFALS GUCA2A CXCL13 RAD21L1 CYP3A5 SLC12A8 SLC44A4 SCGN SLC2A2 MYRFL URAD XKR9 FABP2 FUT6 IGSF23 HNF1B POPDC2 TREH TMEM253 TMIGD1 VPREB3 SDR16C5 ENPP3 HOXB9 CALCB TNFRSF13B SLC10A2 CYP2C18 ERICH4 MTTP SATB2 RDH16 CLCA4 CAPN13 CAPN8 DNAJB7 BLK SLAMF9 LYPD8 TRIM40 REG3G ART1 PITX2 SLC28A3 TNFRSF13C FOLR1 VILL TNS4 CGA PTK6 NXPH2 ABCG8 FCAR SLC6A7 GPR35 GBA3 MADCAM1 SLC28A1 PLA2G2A EPS8L3 DUOXA2 MS4A10 PTGER2 ACOT12 INSM1 NKX2-3 ITGAD ASIC3 FCRLA MCEMP1 AGR2 INAVA ABCC2 SPINK1 IL12RB1 NHERF4 TMPRSS4 ENPP7 GPHA2 MESP2 ASCL2 CLCA1 HTR4 HNF1A PRKG2 HAND1 TMEM191C CBLN4 BTLA CYP4A11 TAC3 CRTAM TMEM54 SPINK4 SPATA46 C6 ASTL XCR1 APOH TM4SF4 CDH17 MKRN2OS GJB3 KNG1 PGA5 LGALS7 HAMP TMEM171 CD96 HOXB8 GSDMC MALRD1 C5 SLC12A3 ATOH1 GCSAM LGALS7B NR1I2 TRIM72 TM6SF2 SLC13A1 DNAJC22 TLR9 MOGAT2 SLC25A47 TFAP2E NR1H4 CNDP1 ISX SFTA2 SLC6A3 MS4A18 SERPINB5 FGF19 TIFAB SACK1E ZP2 CLNK RNF225 GZMB ACKR5 UCP3 TNFRSF9 XCL1 DPEP1 RBP2 POF1B PHGR1 MAP3K15 PHOX2B TMC5 GH1 LIPH ANKRD40CL RNF186 CPS1 TARP SLC52A3 FCGBP KIRREL2 ADAMTS13 SI NPPA EVPL MUC2 UGT1A1 ADGRG7 MELK MMP9 TMEM79 PLA2G4F PLA2G2C LPAR5 ATP6V0D2 GPR141 RGS18 KIF12 LYPD3 ISL2 APOBEC1 KREMEN2 CALHM6 OVOL1 GAL3ST2 PRPH CLDN2 MNX1 MEP1B GLP2R SPDEF OTOP3 HPCA PITX1 NME8 SLC5A4 HEPACAM2 SLC15A1 TMEM252 CCDC70 MZB1 SFTPD IL11 MCOLN3 GNG13 OIT3 TMEM92 CREB3L3 COL17A1 GLTPD2 DEPDC1 F7 ABCG5 SLC5A11 SOHLH1 GATA5 TUBAL3 ADAMDEC1 CCL17 CDHR2 ASAH2 NPC1L1 CCN6 ZPBP2 H3C3 NMU MGAM FAM151A CHRM1 SACK1B RGS13 GZMM HHLA2 MYO15B SOAT2 ADGRE3 GPR15 NAALADL1 APOA4 CLEC9A CDHR1 F10 REG4 MYO1A UGT2B10 CXCL2 CDX1 ROS1 CCL28 SLC5A8 APOB SERHL2 PDCD1LG2 IL22RA1 HAVCR1 TMEM40 TINAG AGR3 SLC3A1 RHOH EDN3 PLA2G12B SLC38A11 CEACAM20 FOXA3 EXOC3L4 TCN1 KIR2DS1 C4BPA FOXF2 GPR18 GRAMD2A SPINK5 CPO TMPRSS15 SYNE4 PF4 CARD14 PTPRH LRRC19 PLA2G3 MYO7B SLC39A4 KLRD1 GRPR PGLYRP1 LRRC31 KRT20 MUC3A OTOP2 MYB CLDN23 SMLR1 NEURL3 SST LTA MEP1A TPH1 CIST1 SMIM24 GOLT1A KLRC1 BTNL2 F2RL3 PLB1 KCNK16 CD40LG AADAC TNFRSF17 MACC1 CAPN3 UBXN10 FUT1 BPI BARX2 CELA2A CLEC10A GATA4 NOTUM GPX2 ADGRG5 PPY CLCN1 HSD17B2 THEMIS CA7 FFAR2 MOGAT1 ERN2 TMEM236 FXYD3 PI3 CDH26 CYP2S1 VIL1 SFN SLC28A2 PNLIPRP2 GZMA LRRC26 SLC7A9 SPACA3 RHBDL2 SLC34A2 CCL11 OTC DMRTA2 SMIM32 H2AC17 CD22 IL1A MAB21L3 CD24 SLC2A5 PAQR5 FER1L6 UGT2A1 GIP RAB44 MMP3 TIGIT POU2AF1 MTFR2 GPR82 TM4SF20 DQX1 ARHGAP8 FAM3D MISP MS4A1 CFTR HNF4G GUCY2C A1CF TRIM31 TFF3 CASR TFCP2L1 ST6GALNAC1 HOXD1 FAM53A SLC5A12 PTPN22 MAB21L2 KIR2DL5A GUCA2B FABP6 BEST4 SLC6A19 SLC51A CCR9 DUOX2 TLDC2 KLK1 CEACAM18 CD79B TLX2 SERPINF2 GPA33 P2RY11 SLC26A3 SH2D1A OLFM4 GFI1 MUC13 CUBN ALPI APOC3 IHH FOXA2 ST8SIA6 SLC17A8 HAND2 CD177 BCO1 PAX5 NKX6-2 TRPM5 SCT GIMD1 SPIB BCL2L15 TRIM15 SLC9A3 IZUMO1 HASPIN GPR55 CYP2J2 SIGLEC15 CLRN3 PABPC1L TACR3 AMN A4GNT IGSF9 SLC13A2 TSPAN1 TMEM139 ACE2 ELAPOR1 FCAMR GCG BEST2 NXPE2 LGALS2 FAM177B

Column: Table_2.XLS-liver-gene
Caption: adipose tissue (n = 159), and visceral adipose tissue (n = 117) (Figure 2C; **Supplementary Table 2**)  Tissue-specific genes.xls  Click here for additional data file
Genes (317): APOH HAAO ABCB4 BHMT PON1 SLC17A2 C1QTNF12 HMGCS2 DIO1 TM4SF20 ACKR5 APCS ACMSD SOAT2 C4BPA CCDC198 SLC26A8 CCDC152 HAO2 WIF1 CYP3A5 KLKB1 SULT1C2 SLC38A4 OPN3 MASP2 LRRC19 NOTUM ASPG FTCD GDF2 SERPINI2 ABCG5 CPS1 MGAM HNF1A ONECUT1 CAPSL FETUB APOA5 LRG1 CES3 MAP3K15 RNASE2 SLC2A2 HABP2 SLC17A4 TM4SF4 APOA4 GLYATL3 FOXA2 TFR2 TAT MTTP MUC20 SUN3 C6 F2 HNF4G MKRN2OS C8B MYLK4 ALDH8A1 SLC10A1 C4BPB TBATA CA5A TM6SF2 HAVCR1 UPB1 PFKFB1 CLEC4F SLC26A1 SERPINA6 ADH4 F9 ANO7 SEC14L3 BEGAIN TRIM6 NR0B2 TDRD10 TTPA LIPC JSRP1 CYP4A22 ABCC6 PLA2G12B ECEL1 APOC4 FGG RGSL1 OR4S1 F12 UGT3A2 SLC25A47 KNG1 FGB HJV G6PC1 MAB21L3 BMP10 ABCG8 CGA AKR1D1 PFN3 SERPINF2 PLG APOB PROC SLC17A3 SEC14L6 TMPRSS6 BARX2 NR1I2 ORM1 C8A AKR1C3 DPYS GLTPD2 CXCL17 INMT SLC22A7 MARCO MYH1 ADH6 PROZ UPP2 CYP1A2 NAGS HAL CDHR5 TPH1 ACSM2B MEP1B SERPIND1 VTN RBP2 F7 RDH16 STAB2 IGFBP1 HSD17B6 AMBP GYS2 SMLR1 SERPINA11 ONECUT2 ITIH1 FOLR1 DCDC2 TMT1B IL31RA IGFALS ABCC2 SLC30A10 NTN5 CPN1 CYP8B1 BHMT2 MIOX ALOX15B HAND2 CCDC42 SULT1E1 PKD1L3 FMO1 KCNJ4 ASGR1 HSD17B13 ASCL1 MBL2 ANGPTL3 CLDN2 ITIH2 COLEC10 RBP5 SLC22A9 KEL MYL1 ASGR2 FGF21 C9 TDO2 SAA2 PRODH2 UNC5CL FOXA3 INHBC SULT1C3 SLC5A8 MAT1A A1BG SMTNL1 C5 PGLYRP2 ARG1 IDO2 TPPP2 CPN2 CUX2 DNASE2B TTC36 TUBAL3 CYP7A1 SLC22A1 CYP26A1 LIPH CRP RAD21L1 SERPINA3 SERPINA7 ADAMTS13 FABP1 CEACAM19 ACE2 RASL10A URAD GLP2R DMGDH SERPINC1 CLDN14 SLCO1A2 CHIA SEBOX F11 DNAJC22 ACOT12 CLEC1B CES1 FMO2 LGALS2 GP1BA APOA2 SLC17A1 ASPDH COLEC11 GOLT1A OIT3 CFHR5 SLC1A2 F13B SERPINA1 GBA3 UGT1A1 AHSG ABCB11 SLC39A4 IL1R2 SLN GCGR SLC22A2 AGXT UGT2A1 TREH HPX SAA4 ACTN3 OTC LEPR APOC2 MMP7 CLEC9A SERPINA10 HSD11B1 PAH PIK3C2G APOF AKR1B10 TNFRSF8 FOLR3 F10 GATA4 HRG TMEM171 AQP8 AGXT2 HGD INHBE CREB3L3 SLCO1B3 CPB2 GC ATP8B3 CYP2C19 UGT2B10 AFM AQP9 KMO SPP2 ITIH3 ADH1C CYP2E1 CYP4A11 HAO1 IL13RA2 SLC7A9 HAMP SULT2A1 IHH LECT2 FGA APOC3 MOGAT1 AADAC HSD17B2 CYP2C18 MYBPC2 A1CF SLC4A1 CDH17 PPP1R27 SLC13A2 TRPM8 NR1H4 SYCE1 MYBPC1
